Paper: PMC3020083
Source: Rummagene, which extracts columns of genes from supplementary tables. Genes are given as human symbols even where the study used another organism, and not in the table's order.

Column: v1.xml-Table_2-Symbol
Genes (23): STAT6 GATA3 IL4R IL12B IL13 JAK3 IL2 IFNG STAT3 TBX21 FOXP3 IL10 TNF JAK1 JAK2 TSLP IL12RB1 IL18 IL4 IL5 IL13RA1 TGFB1 IL5RA
